Gene lists read by software from the paper's tables and supplementary files (Rummagene). Names were converted to human gene symbols, whatever the organism studied; row order is not kept.

Genes (12): A2M, APOB, DLST, DNAJA2, HSPA12A, LBP, LMO7, PNLIPRP2, SUDS3, SYNGAP1, TG, TOP2B
Column: 12967_2018_1476_MOESM4_ESM.xls-Canonical_pathways-Molecules
Caption: acute phase signaling; LXR/RXR activation; interleukin-6 signaling; coagulation system; and iNOS signaling (Additional file **4**)  Additional file 4. Ingenuity Pathway Analysis of the verified proteins. Lists of the canonical pathways and biological functions that resulted from the Ingenuity Pathway Analysis of the 39 verified proteins

Genes (39): A2M, APOB, C6orf163, CCAR2, CCDC18, CPXM2, CUBN, DLST, DNAJA2, FAM227B, FAM9B, HSPA12A, KANSL1L, KMT2A, LANCL2, LBP, LMO7, LRP2, LTBP2, MCOLN1, MEFV, MROH2A, OFD1, PNLIPRP2, RBM20, RLIM, RREB1, SERPINA6, SERPIND1, SUDS3, SYNGAP1, SZT2, TEX14, TG, TOP2B, USH2A, YTHDC2, ZC3H13, ZMYM4
Column: 12967_2018_1476_MOESM3_ESM.xls-Overlap_with_discovery_set-Symbol
Caption: compared to the respective absolute concentrations reported in the plasma proteome database (PPD) (http://plasmaproteomedatabase.org/index.html) [**3**]  Additional file 3. Test set analysis results. List of peptides and proteins along with the detailed protein identification and relative quantification data per sample in the test set. The detailed list of the differentially expressed proteins following the same expression trend (≥ twofold change) in both discovery and test sets is also provided

Genes (809): A1BG, A2M, AASDHPPT, ABCA12, ABCA3, ABCB10, ABCD1, ACACA, ACCS, ACLY, ADAM28, ADAM7, ADAMTS12, ADAMTS20, ADAMTS4, ADAMTS5, ADAMTS9, ADAMTSL2, ADCY10, ADCY2, ADGRB1, ADGRG7, AFF1, AFF3, AFM, AGBL3, AGBL4, AGT, AHCYL1, AHNAK, AHSG, AKAP6, ALB, ALMS1, ALPP, AMBP, AMPD1, ANGPTL2, ANK2, ANK3, ANKMY1, ANKRD11, ANKRD30B, ANKRD31, ANKRD36, ANO4, ANPEP, ANXA6, AP3M2, APC, APC2, APOA1, APOA2, APOA4, APOB, APOC1, APOC2, APOC3, APOD, APOE, APOH, APOL1, APOM, AR, ARFGEF3, ARHGAP18, ARHGAP21, ARHGAP23, ARID4A, ARID5B, ASCC3, ASPM, ATP6V1C2, ATRN, ATRNL1, ATRX, AZGP1, B2M, BAZ1B, BCL7A, BCR, BDP1, BEND3, BLM, BLTP1, BLVRA, BOD1L1, BRSK2, BRWD1, BSN, BTBD8, BTN3A3, BUD31, C1QA, C1QB, C1QC, C1R, C1S, C2, C2CD3, C3, C4A, C4B, C4BPA, C4BPB, C5, C6, C6orf163, C7, C8A, C8B, C8G, C8orf89, C9, CACNA1B, CACNA1F, CACNA1I, CACNB2, CADPS, CALCOCO1, CARMIL3, CASP12, CCAR2, CCDC102A, CCDC144A, CCDC150, CCDC157, CCDC171, CCDC18, CCDC73, CCDC87, CCDC9, CCN2, CD5L, CD96, CDH16, CDKN1B, CDYL2, CENPI, CENPU, CEP126, CEP131, CEP350, CFAP141, CFAP46, CFAP65, CFAP69, CFAP74, CFB, CFH, CFHR1, CFHR2, CFI, CFTR, CGNL1, CHCHD6, CHD3, CHGB, CHRD, CILP, CLIP2, CLU, CNGA3, CNGB1, CNTN1, CNTNAP3B, COL22A1, COL4A5, COL4A6, COL5A1, COL6A6, COMP, CP, CPN1, CPN2, CPXM2, CR1, CRB2, CRISPLD1, CRK, CRP, CSRNP2, CSTF3, CTTN, CUBN, CUX2, CWF19L2, CXXC5, CYLC1, CYLC2, CYTH1, DAP3, DCAF13, DCAF8, DCLRE1C, DCX, DDIAS, DDX31, DDX6, DENND2A, DEPDC5, DFFA, DGKG, DLL3, DLST, DMD, DNAH1, DNAH17, DNAH5, DNAH7, DNAI3, DNAJA2, DNAJC13, DNAJC16, DNHD1, DNMT1, DOCK1, DOCK11, DOCK7, DPT, DSG4, DST, DYNAP, DYNC1H1, DYSF, ECM1, EFCAB3, EFR3A, EIF1AD, EIF2D, EIF4A3, EML6, EP300, EPHA2, ERBB2, ERCC5, ERICH3, ESCO2, F12, F13B, F2, F5, F8, F9, FAM120B, FAM135B, FAM184A, FAM227A, FAM227B, FAM9B, FANCM, FAT3, FAT4, FBLN1, FBN1, FBN3, FBXO11, FBXO30, FBXO38, FBXW10, FCN3, FER1L6, FERMT1, FGA, FGB, FGF7, FGG, FHOD3, FLG, FLII, FLT3, FMN2, FN1, FNBP1, FNBP1L, FOSL2, FOXD1, FRMPD4, FRYL, FSIP2, FSTL4, FUCA2, FUS, FUT8, GAB1, GC, GCG, GCNT7, GIGYF1, GIGYF2, GOLGA8K, GOLGB1, GPAA1, GPAM, GPATCH1, GPBP1, GPX3, GRAMD4, GREB1, GRID2, GRK4, GRPEL1, GSN, GTF2IRD1, GTF2IRD2, GTF3A, GTSE1, HABP2, HARS1, HAUS6, HBA1, HBB, HCN2, HDAC2, HDGFL2, HEATR5B, HECTD4, HECW2, HEPHL1, HERC1, HGFAC, HIVEP2, HMCN1, HMMR, HNRNPM, HNRNPU, HP, HPR, HPX, HRG, HSD17B1, HSP90B1, HSPA12A, HSPA5, HTT, HYDIN, IDE, IFI44, IFIT2, IFNAR1, IFT140, IFT172, IGDCC3, IGF1R, IGFALS, IGLL5, IL1RAPL2, ILDR1, INCENP, INPP5B, INSM2, IPPK, IQGAP2, ITGB1, ITIH1, ITIH2, ITIH3, ITIH4, ITPRID2, IWS1, JAG1, JCAD, JCHAIN, JMJD4, KANK1, KANK3, KANSL1L, KANSL3, KBTBD2, KCNB2, KDM1B, KDM3A, KDM4B, KDM5A, KDM5B, KDM5C, KIAA1549, KIAA1671, KIF11, KIF13A, KIF14, KIF1B, KIF26A, KIF26B, KIF3B, KLF13, KLHL27, KLKB1, KMT2A, KMT2C, KMT2D, KMT2E, KNG1, KNL1, KRT1, KRT10, KRT2, LAMA2, LAMA4, LAMA5, LAMC1, LAMC3, LANCL2, LARP1, LBP, LELP1, LGALS3BP, LHCGR, LMO7, LMOD1, LOXHD1, LPA, LPIN2, LRCH1, LRG1, LRIG3, LRP1, LRP1B, LRP2, LRPAP1, LRRIQ3, LRRK2, LRTM3, LSG1, LTBP1, LTBP2, LTN1, LUM, LUZP1, LY75, MACF1, MAEL, MALRD1, MAP1A, MAP3K15, MAST4, MBD1, MCOLN1, MDC1, MDN1, MED27, MEFV, MEGF8, MEPE, MFN2, MMADHC, MROH2A, MSH3, MSS51, MTHFD1L, MTMR4, MUC16, MUC5AC, MUC5B, MX1, MYB, MYCBP2, MYH14, MYH2, MYH6, MYH7B, MYO5A, MYO7A, MYO9B, MYOM3, N4BP2L2, NALCN, NBEAL1, NCOR1, NCOR2, NDST1, NEB, NEFL, NEXN, NFXL1, NHS, NIPBL, NLRP1, NME8, NOAZFP, NOLC1, NOS1, NOTCH3, NPM3, NPY2R, NR5A2, NRAP, NRK, NRXN3, NSUN5, NUDCD3, NUMA1, NWD1, NXPE1, OBSCN, OFD1, ORM1, ORM2, OSBPL2, PADI2, PAN2, PANK2, PAPPA2, PARG, PARP9, PCDHAC2, PCDHB15, PCLO, PCSK5, PDPR, PDZD2, PDZRN4, PEAK1, PEAR1, PGBD1, PGLYRP2, PGM2, PHF20, PHLPP2, PIEZO2, PIKFYVE, PLCB1, PLCB4, PLCE1, PLEC, PLEKHG7, PLEKHH2, PLEKHN1, PLG, PLXNA2, PLXNA4, PLXNB1, PNLIPRP2, POGK, POLK, POLM, PON1, PPP2R3C, PPP4R1, PPP4R3A, PRDM2, PRKDC, PRODH2, PROS1, PRR11, PRR36, PRRC2C, PTK2, PTPN12, PTPRO, PTPRT, RAB11FIP4, RABGEF1, RAI14, RANBP2, RANGAP1, RAPGEF1, RAPGEF2, RBBP8, RBM20, RBMXL3, RBP4, RCN1, RECQL4, RERE, REV1, REV3L, RFFL, RFX5, RIMS2, RLIM, RNF125, RNF17, RNF217, RNF31, RNF40, RNF7, RNPEP, ROBO2, ROBO3, RP1L1, RPGRIP1L, RREB1, RSF1, RTL9, RUBCNL, RYR1, RYR3, SAA1, SAA2, SAA4, SACK1B, SACS, SAFB2, SAMD11, SAMD9, SAMSN1, SCAF11, SCAPER, SCARF1, SCN2A, SCN9A, SCUBE1, SDK2, SEC14L3, SEC24C, SELENOS, SEMA5A, SERGEF, SERPINA1, SERPINA3, SERPINA6, SERPINC1, SERPIND1, SERPINF1, SERPINF2, SERPING1, SETBP1, SETD1B, SH2B3, SH2D3C, SH2D5, SH3D19, SH3TC2, SHANK2, SIGLEC14, SIPA1L1, SLC12A6, SLC30A1, SLC4A10, SLFN14, SMG8, SMPD3, SMPDL3B, SMTN, SNAPC3, SNX27, SORT1, SOX11, SPATS1, SPEF2, SPEN, SPP1, SPTA1, SPTAN1, SPTBN1, SRF, STAB1, STAB2, STARD9, STN1, STON2, STXBP2, SUDS3, SUGP2, SUPT20H, SUPT5H, SUPT6H, SVEP1, SYCE1, SYCP2L, SYNE1, SYNE2, SYNGAP1, SYNM, SYTL5, SZT2, TACC2, TAS1R3, TBC1D22B, TBC1D5, TBC1D9B, TCF20, TCHH, TEK, TET1, TET2, TEX11, TEX13C, TEX14, TEX15, TF, TFIP11, TFPI2, TG, THBS2, THSD7A, TJP2, TLR4, TMCC2, TMEM169, TMEM182, TMEM39B, TMEM64, TMPRSS6, TNFRSF1A, TNIK, TNXB, TOP2A, TOP2B, TOPAZ1, TOPBP1, TP53BP1, TPPP3, TPX2, TRAF3, TRANK1, TRIM24, TRIM3, TRIO, TRIOBP, TRPM8, TSNARE1, TSPAN14, TSPOAP1, TSR1, TTBK2, TTLL4, TTN, TTR, UBE2O, UBN1, UGGT2, UGT3A1, UMODL1, UNC13C, UPF2, UQCC3, URI1, USF3, USH2A, USP15, USP34, USP35, USP38, USP48, UTY, UVSSA, VAV1, VEGFC, VIRMA, VTN, VWF, WBP11, WDFY3, WDR27, WDR59, WHAMM, WNK2, WNT5A, XIRP2, XKR4, XRN2, YTHDC2, ZBTB34, ZBTB40, ZBTB41, ZC3H13, ZC3H4, ZEB1, ZFAT, ZFC3H1, ZFHX3, ZFHX4, ZFP57, ZFP62, ZFYVE26, ZMYM4, ZMYM6, ZMYND10, ZNF141, ZNF180, ZNF181, ZNF189, ZNF221, ZNF223, ZNF227, ZNF267, ZNF282, ZNF316, ZNF334, ZNF343, ZNF37A, ZNF408, ZNF415, ZNF417, ZNF429, ZNF43, ZNF441, ZNF445, ZNF462, ZNF469, ZNF491, ZNF536, ZNF544, ZNF596, ZNF616, ZNF618, ZNF664, ZNF689, ZNF736, ZNF777, ZNF780B, ZNF790, ZNFX1, ZRANB1, ZRANB2, ZSWIM8, ZZEF1
Column: 12967_2018_1476_MOESM1_ESM.xls-Protein_IDs_1pept-Symbol
Caption: In total, 32 plasma samples, **1**  Additional file 1. Discovery set analysis results. List of peptides and proteins along with the detailed protein identification and relative quantification data per sample in the discovery set. The list of differentially expressed proteins is also provided

Genes (96): A2M, ADAMTS9, AGBL3, ANKRD30B, APOB, APOM, BRWD1, C6orf163, CCAR2, CCDC18, CDH16, COL22A1, COL4A5, COL4A6, CPXM2, CRP, CUBN, CYLC2, DDX6, DFFA, DLST, DNAJA2, DYSF, FAM227A, FAM227B, FAM9B, GSN, HECTD4, HECW2, HNRNPU, HSPA12A, ILDR1, INPP5B, JCHAIN, KANK1, KANK3, KANSL1L, KDM5A, KIF3B, KMT2A, KNL1, LAMA2, LANCL2, LBP, LMO7, LRG1, LRP1B, LRP2, LTBP2, MCOLN1, MDC1, MEFV, MMADHC, MROH2A, NBEAL1, NDST1, NOLC1, NOTCH3, NPY2R, NSUN5, OFD1, PADI2, PEAK1, PGBD1, PHLPP2, PLXNA2, PNLIPRP2, RABGEF1, RBM20, RLIM, RNF40, RREB1, RYR1, SACK1B, SERPINA6, SERPIND1, SH3D19, SORT1, SUDS3, SYNE1, SYNGAP1, SZT2, TEX14, TG, THSD7A, TJP2, TOP2B, TP53BP1, TRIO, UBN1, USH2A, YTHDC2, ZC3H13, ZC3H4, ZFP62, ZMYM4
Column: 12967_2018_1476_MOESM1_ESM.xls-Diff_expressed_proteins-Symbol

Paper: PMC5905170
